Source: Rummagene, which extracts columns of genes from supplementary tables. Genes are given as human symbols even where the study used another organism, and not in the table's order.

Genes (29): AFF2 AR ATN1 ATXN1 ATXN3 ATXN7 CACNA1A CBL COMP DMPK FMR1 FOXL2 FRA10AC1 FXN HOXA13 HOXD13 HTT JPH3 KCNN3 MAB21L1 NCOA3 PABPN1 PPP2R2B RELN RUNX2 TBP TMEM185A TWNK ZIC2
Column: Table1.XLSX-All_DA-TNRs-Disease
Caption: the repeat, and the repeat sequence. The genomic location is based on the reference hg**1**  Click here for additional data file

Genes (31): AFF2 AR ARX ATN1 ATXN1 ATXN2 ATXN3 ATXN7 CACNA1A CBL COMP DMPK FMR1 FOXL2 FRA10AC1 FXN HOXA13 HOXD13 HTT JPH3 KCNN3 MAB21L1 NCOA3 PABPN1 PPP2R2B RELN RUNX2 TBP TCF4 TMEM185A ZIC2
Column: Table1.XLSX-All_DA-TNRs-Gene_Name; fnins-10-00092.nxml--Gene_Name; fnins-10-00092.nxml--Gene_name
Caption: the repeat, and the repeat sequence. The genomic location is based on the reference hg**1**  Click here for additional data file

Genes (29): AFF2 AR ARX ATN1 ATXN1 ATXN3 ATXN7 CACNA1A CBL COMP DMPK FOXL2 FRA10AC1 FXN HOXA13 HOXD13 HTT JPH3 KCNN3 MAB21L1 NCOA3 PABPN1 PPP2R2B RELN RUNX2 TBP TMEM185A TWNK ZIC2
Column: fnins-10-00092.nxml--Disease_ID
Caption: Table **5**  Proximity-enriched epigenetic marks in Human ESCs identified by M3 for individual DA-TNRs (see Figure 1)CODING, POLY-GLU REPEATSARHTTATN1ATXN1ATXN2ATXN3CACNA1AATXN7TBPKCNN3NCOA3CODING, POLY-ALA REPEATSHOXD13PABPN1RUNX2ZIC2HOXA13FOXL2ARXCODING, POLY-ASP REPEATSCOMPNON-CODING REPEATSTCF4DMPKFXNATXN8OSPPP2R2BJPH3MAB21L1RELNFMR1FRA10AC1FMR2FAM11ACBL2

Genes (30): AFF2 AR ARX ATN1 ATXN1 ATXN2 ATXN3 ATXN7 CACNA1A CBL COMP DMPK FMR1 FOXL2 FRA10AC1 FXN HOXA13 HOXD13 HTT JPH3 KCNN3 MAB21L1 NCOA3 PABPN1 PPP2R2B RELN TBP TCF4 TMEM185A ZIC2
Column: fnins-10-00092.nxml--Gene

Paper: PMC4782033
